Gene lists read by software from the paper's tables and supplementary files (Rummagene). Names were converted to human gene symbols, whatever the organism studied; row order is not kept.

Genes (8): CALCR, CTSK, FABP4, GAPDH, IBSP, MMP9, RUNX2, TNFRSF11B
Column: 13018_2025_Article_5850.nxml-Table_1-Gene_name

Paper: PMC12085028
